Paper: PMC11178797
Source: Rummagene, which extracts columns of genes from supplementary tables. Genes are given as human symbols even where the study used another organism, and not in the table's order.

Column: 44321_2024_Article_80.nxml-Table_1-Marker
Genes (9): CD19 IL17A CTLA4 TLR2 CD5 CD8A KLRB1 CD4 SPN
